Paper: PMC7898903
Gene lists read by software from the paper's tables and supplementary files (Rummagene). Names were converted to human gene symbols, whatever the organism studied; row order is not kept.

Column: FSB2-35-na-s008.xlsx-Supp_Dataset_7B-Unnamed_9
Caption: enriched or specifically expressed in adluminal germ cells of the human testis (Supplemental Dataset **7A**)  Supplementary Material  Click here for additional data file
Genes (66): CTAG2, CEP72, TEKT1, ACRV1, TKTL2, LDHC, SPATA33, AKAP4, CRACD, PRPS1L1, PFN3, SPINK2, TXNDC2, AKAP3, EFCAB6, CAPN11, SPESP1, CABS1, HSPB9, DDI1, ZPBP, GLIPR1L1, TEX22, ROPN1L, CRISP2, MEIG1, SYNGR4, HDGFL1, CABYR, CALR3, SPACA3, CFAP57, PDCL2, PIWIL1, ACTRT3, ADAD1, CIMIP4, IRGC, PABPC1, ACR, STK33, ATP6V1E2, ROPN1B, LRRC46, IFT56, PRDX6, CCT6B, TRIM36, DNAAF1, ODF1, PDILT, AK8, ODAD4, PSMA8, KLHL10, FHL5, TMSB15A, ALLC, PRSS37, ODAD2, DNAI1, PEBP4, SHCBP1L, HSF5, BANF2, RSPH6A

Column: FSB2-35-na-s008.xlsx-Supp_Dataset_7C-Unnamed_1
Caption: enriched or specifically expressed in adluminal germ cells of the human testis (Supplemental Dataset **7A**)  Supplementary Material  Click here for additional data file
Genes (31): ROPN1L, GAPDHS, PFN3, HDGFL1, PDCL2, ACTL7B, LYAR, ODF2, SHCBP1L, KLHL10, CCT6B, ACRBP, LDHAL6B, LDHC, ADAD1, TRIM36, AKAP4, PSMA8, PGK2, SPATA33, TKTL2, PIWIL1, HSPA4L, CLGN, LRRC46, DDX20, CABS1, SPACA3, AKAP3, YBX2, ACR

Column: FSB2-35-na-s009.xlsx-Supp_Dataset_8-Supplemental_Dataset_8_Cancer_testis_antigens_CTAs_identified_in_human_TIF
Caption: have been identified as cancer‐testis antigens (CTAs) are highlighted in orange (see Supplemental Dataset **8**)  Supplementary Material  Click here for additional data file
Genes (82): TKTL1, PIWIL2, MAGEA4, DPEP3, IGLL1, PRAP1, CHURC1, FAHD1, PAGE1, DCX, BBS1, SPACA3, NUP62, SARS2, AFG2A, PBK, C11orf96, PAGE2B, TRAPPC5, PTGR2, AKAP3, PAGE2, CTNNA2, TEX101, PAGE4, NHEJ1, TRAPPC9, ANG, SPA17, CCT6B, ITIH4, LDHC, HEMGN, RABGEF1, PSMA2, SMC1B, SPAG1, ZNF548, GP1BA, TSPY8, DNAH10, PIWIL1, HDGFL1, F11R, NDUFA2, VPS33A, GTSF1, WNK3, PRSS50, TDRD6, SLC2A14, MAGEC2, DPH6, AKAP4, CORO7, PAGE5, VAMP2, CT47A1, GAGE13, ZNF268, TRIM16, VKORC1, TMED7, BLOC1S3, CILP2, UBE2V1, DNAH7, CFAP298, ARHGAP11A, KIAA1210, ODF2, SPAG9, IER3IP1, RBM46, PRR11, ROPN1B, HSPA1L, SPTA1, ADAM2, ACRBP, STK31, CRIP1
